Paper: PMC10898407
Gene lists read by software from the paper's tables and supplementary files (Rummagene). Names were converted to human gene symbols, whatever the organism studied; row order is not kept.

Column: IWJ-21-e14465-s001.docx-0-Genes
Genes (6): FOSB, JUN, JUND, PIK3IP1, TNFAIP3, TSC22D3
